Gene lists read by software from the paper's tables and supplementary files (Rummagene). Names were converted to human gene symbols, whatever the organism studied; row order is not kept.

Genes (7): RPS15 RPS16 RPS17 RPS18 RPS19 RPS20 RPS21
Column: bmjopen-14-11-s001.pdf-1-S14

Paper: PMC11574429
